Paper: PMC4582982 (part 2 of 2)
Source: Rummagene, which extracts columns of genes from supplementary tables. Genes are given as human symbols even where the study used another organism, and not in the table's order.

Column: cas0106-1137-sd9.xlsx-ManoList_v3-R5-Unnamed_8
Caption: Table S1. Genes interrogated in custom cDNA-capturing system
Genes (1429): HMGN4, FAAP24, RNF111, TRIM5, SATB2, SRBD1, RNF138, PPARGC1B, NR2C1, SOX11, TPPP, NMNAT1, LONRF3, SEC14L2, RDM1, PRMT1, ARID4B, ZNF711, APOBEC3D, SMARCC2, REXO2, SORT1, LMF1, SP3, SRA1, NOP56, BCORL1, SAFB, TIA1, PIKFYVE, TCF15, MYNN, LTB4R, SUPT3H, MOV10L1, NCBP2, PRC1, PRKRA, RAD52, AIM2, USH2A, RAX2, UBA1, TNP2, NFX1, SKP2, ZNF268, TEAD1, USP14, SNU13, NMNAT3, ABTB3, NLRP1, SUPT7L, UBE2B, RMI2, MLF1, SPAST, SYT7, MSH4, GLB1, PUS1, TCF12, UBQLN3, TRERF1, TUT7, UBE2V2, CUL4A, CCNO, SERPINA10, C1D, PTTG1IP, SOX4, UBQLN1, SHOX2, SERPINF2, APOBEC4, PFN1, TREM1, PNKP, NSD2, ASS1, GPN1, TCF25, SF3B6, UBXN6, TCEAL3, MED25, TCEAL4, EME2, WRNIP1, CCNG1, TSC1, GTF2H5, BORCS8-MEF2B, SKIL, TINF2, APOBEC1, RNF19A, ONECUT3, UBQLN2, TAF9B, SOX1, ZHX3, SUPT4H1, POGZ, RFNG, REXO1, VSX2, VANGL1, ZFP36, OPRK1, UBE2I, BRD10, EME1, VIM, RAD54B, PADI4, MSTN, MBD3, PCSK4, RAB11FIP5, SIGMAR1, ORC5, SCGB3A1, NFKBIA, PAEP, SIX5, ERCC6L, ADH5, MORC1, TCF20, APOBEC3C, HUWE1, MID2, TIPARP, RBMY1B, IFIT1, SFRP4, TFF1, SALL2, CLGN, CDYL, NASP, NSD1, RNF20, BLZF1, TADA2B, TEAD2, RBBP8, RNF139, NIPBL, SKOR1, MYCL, LHX9, SOX3, UCHL1, MLH3, TET3, JADE3, ZRSR2, MTAP, SPAM1, TFAP2B, PRICKLE1, AQR, UBAC2, ERI1, TIAL1, HELZ2, OPCML, EYA1, PRSS21, NPNT, CRB2, TBP, SMARCD3, TGIF2, UCP3, ZEB2, NLRP2, TARDBP, ELP5, TFDP2, RBM17, PLEKHA7, RNF11, SOX15, BRD9, XAB2, TCF21, APTX, FAP, NUDT13, NARF, ZNF197, EPC2, MCPH1, ATF7IP2, NUDT21, TNPO2, UVRAG, MED27, RBMX, SYMPK, SMUG1, PVR, NFATC1, PRSS16, NCAPG2, TRIM37, BTBD2, SYNCRIP, S100A2, TFIP11, LIG4, HAT1, POT1, SLC50A1, TUB, UROD, KMT2C, SAT1, POU4F3, TRIM29, ELP3, SOX10, MSL3, HELB, NAA15, CDK10, MS4A1, TOP2A, NPTN, TCEAL9, PPP4C, ZBTB32, ALKBH6, PKNOX1, MAF1, YIF1B, PKHD1, SDK1, BTG4, TSEN34, TRIM16, NACC1, KAT7, PEX10, TTLL5, CDY2B, TBR1, YY2, MAP1A, PCGF2, SF3B1, NECTIN1, MVP, SCRT1, CECR2, DDX10, EP400, SF1, EMSY, TRANK1, DDI2, ZKSCAN1, SREBF1, PHF1, PYGO1, MACROD2, RBP2, MSL2, CBX8, TEAD3, ZNF143, MTPAP, OTOF, PARP8, SMYD3, ZNF274, MEOX2, MAGEA2, TRAF3IP2, SRSF4, ZNF75D, PRDX2, PRG4, PRDM7, NFATC3, ANKRD26, ZNF41, RCC1, RNF2, ZEB1, TNRC6C, SKIC2, ZNF148, RBMY1F, RNF168, SET, ZNF398, ZNFX1, MVK, TFDP3, NKX2-4, FANCI, PRRX1, PADI2, PMAIP1, TREX1, SPTLC1, TCEAL1, BRD1, SYN1, VPS39, UGT1A1, MAFF, NSMCE1, SERF1B, TFAM, CCNG2, SLX1A, MRM2, MEF2C, TELO2, ANP32B, BRCC3, TFRC, RFC3, SMARCB1, TRIP13, PCDH11X, ZNF397, PPP1R15A, SRCAP, SETDB2, MCM5, LEO1, LOX, PRDX3, TSC22D4, UBE2V1, TRIM72, PEX2, TFCP2L1, USP22, PHF21A, SLX4, MASP2, PAWR, APLF, PDLIM5, NEIL2, NKX2-2, WWP2, SRSF9, ZNF638, MAFG, VCL, ZNF138, DHX58, EYA4, REG4, MEF2D, RTEL1, TBXA2R, NPM3, MED8, SNX5, TXNL1, RCOR1, HIC2, CNTN2, TAF1C, ZNF37A, TBX18, ZIC1, NELFE, XRCC5, TRIP6, MAML2, NBPF9, UQCC1, NKX6-2, POLDIP2, ZNF16, NXF1, TMEFF2, ZNF219, PCNA, NFIA, ZFPM2, RLIM, CHD5, SNCA, PAX7, NR0B1, MED1, PRDM9, NEIL3, MGA, LIMS1, APOBEC3B, L3MBTL2, OSBPL2, RABEP1, NRXN3, SOX18, PARG, PCDH10, SF3A3, NCAPH, RECQL4, PPRC1, KMT5A, MORF4L1, NSMF, PROM1, USP5, TRIM7, MTRF1L, SLBP, PBRM1, SMARCA2, NKX2-8, NCF2, RBMY1J, FAAP100, CXXC1, TRIM68, USP3, RFC4, NCAPD2, NCOR2, NCAPD3, TAF7, SH3KBP1, JMJD4, CPSF2, MON1A, ZSWIM7, MYOC, XRCC4, FDFT1, ZSCAN16, TAF6L, FANCB, NF2, KAT8, STC1, SAP30L, YEATS2, NCOR1, RARRES1, UBE3A, SOX14, ZFP57, TSC22D1, INO80C, RPGR, IPO13, SERPINA1, ORC1, NABP2, DHX32, TMEM219, KDM4A, DCLRE1A, TADA1, UBE2K, PAXIP1, REV1, BANP, VGLL4, PLEKHA1, PLA2G2A, SERTAD3, POLR1H, OGA, TET1, LZTR1, ZBED1, PPP1R13B, VAX2, PMFBP1, IFT54, TGIF2LY, MAD1L1, NAIP, RBCK1, SPINK1, KDM2A, SCOC, YY1, ZNF267, CTAG1B, ZKSCAN5, KMT5C, SNAPC2, SENP3, PIR, SCARB1, RAD17, CPA4, RAD54L, CLNS1A, DLEC1, GLMN, SMOC2, PELP1, MED12, NKX6-1, SPOP, PEX16, MTIF2, TWIST1, JADE2, SMG7, POU2AF1, NR1D2, PCBD1, RELL1, ZNF20, PSMD4, S100B, TTC5, XRN2, RBMY1A1, APOBEC3G, SGF29, SRSF1, HDLBP, NSD3, RCHY1, UBE2D3, MYCBP2, ZNF207, TNP1, RANGRF, MCM4, RAD23B, TBX20, NUDT12, MYOG, RBL2, OTP, ALKBH2, DMAP1, QRICH1, BZW1, BRPF3, SRSF11, BRMS1L, UBE2T, SF3B4, ZNF692, MFNG, RNF113A, TPRX1, PHOX2B, SOX7, TDG, TAF11, CEP164, TEAD4, RAD51B, MTF1, PHF12, DNAJC15, MTRR, ZNF160, PDCD6IP, USP13, KDM5D, PTBP3, UPF2, PARP14, SIX3, RTF1, ZFHX2, MTIF3, SIRT7, RELL2, RBM22, MECP2, KDM8, SSH1, SOX5, YEATS4, MTREX, PITX2, SIX4, QKI, CSDC2, TK2, RPA3, MED17, NBPF11, GDAP2, RRM1, TICRR, TCERG1, U2AF2, SRY, PACRG, SPAG9, CST6, VKORC1, NFE2, RFC5, DCLRE1B, SAP130, SS18, TFAP2A, HELLS, SHPRH, TSHZ1, PPP2R1A, SMARCAL1, TAF7L, SUPT5H, TREX2, ATP23, MATN2, NKX6-3, ZNF446, PMS1, NRDC, SAP18, LSM11, MBNL1, SIRT4, FAM120B, PDE4DIP, ACTR5, ZNF449, ATG7, SMAD9, KDM6A, LTBP4, NDN, RO60, THUMPD3, LMO3, TOPBP1, BRPF1, DPP4, U2AF1, IGHMBP2, RBX1, DTX3L, NAT10, GTF2H2C_2, PTBP2, SETMAR, OS9, SUZ12, RBMY1E, VASP, MED23, XRCC3, MRGBP, RRM2, IPO9, SIRT5, TCEA2, ZNF224, PARP4, RXRB, CDC25C, TBX22, SKA3, POU3F3, MPND, ZNF287, ZNF175, SCX, BAP1, PARP15, EHMT1, NUMB, MAGOH, LARS2, TOR1A, STRBP, KDM2B, PHB2, DNAJB6, NAP1L4, UBE2N, TRPS1, ZMYM3, SPART, SP2, MMRN1, VAMP7, SSBP1, MORC4, MPLKIP, FTO, LUC7L3, NPSR1, SIX6, PARP9, EXOSC4, LIG1, ZNF165, ERCC5, MSI1, RBM3, CCNH, POU4F1, UGT1A9, SIX2, PPM1G, SUV39H2, PITX3, MLXIPL, UBB, THAP1, ZBTB18, ZBTB24, JADE1, PROX1, LFNG, ZHX1, SMARCE1, DDB1, SRSF3, PHOX2A, GADD45A, PEG3, ATXN3, CHD9, MYSM1, SHOX, CIRSR, PRELID3A, SYVN1, SNX1, TGIF2LX, MIF4GD, NRF1, MAX, YAF2, MED19, NAA16, SETD7, MAOA, PTPA, ASXL1, SUB1, POMP, NKX3-1, SRSF12, SEMA4A, BAZ2B, SYF2, TRIM66, PPP1R8, PSMC3, KDM5C, DACT3, ZNF189, PALB2, ZNF135, SFRP2, STAU1, NFATC4, CINP, TCEAL8, SIRAL2, SOD3, UMOD, USP21, PRDX6, N4BP2, TUT1, SMARCAD1, TBX4, UXT, TTC3, USP1, SPRTN, CRTC1, MTHFR, SIRAL1, PPM1B, MCM10, PGBD1, ZC3H8, SNRPD3, DQX1, UBAP2, TCOF1, HMGB3, LMX1A, MYOF, RHOXF2B, NKRF, PRKN, MATN4, MUS81, MDFIC, ZNF394, ZNF322, OTX1, TCL1A, SEBOX, DCK, SETD1A, VEZF1, SIVA1, FYRD1, MCMDC2, IGFBP7, MYOD1, PRDM6, PAX2, PPP1R13L, RFC1, NHERF4, PAGR1, NBPF1, UGT1A7, SAFB2, ZSCAN31, RNF39, PIAS4, MXD1, ELOB, DNA2, MNT, PRDM1, FXN, CENPN, CMSS1, ZBTB43, BAZ2A, PYGO2, FBXL19, TCEA1, MEAF6, DOT1L, PLAAT3, CDY1B, ZNF350, ALKBH7, PARP3, HNRNPA2B1, CHAF1A, SMN2, PRMT5, HERC2, TK1, LSM10, SPDEF, NRIP1, CAMP, USP9X, LSM1, MSX2, PAX9, KDM7A, SERPING1, PAF1, EIF4EBP2, LMO2, MYEF2, RAD9B, MAFB, SRSF2, ZAN, ZNF217, PUM1, POU2F3, VAX1, HMGN1, WWOX, KDM3B, GEMIN4, NDC80, XRCC1, SHBG, SUV39H1, MTUS1, RB1CC1, TCF4, EMP3, SSX1, NDRG1, NABP1, APOBEC3A, ATXN7, PANK1, PRSS8, FANCD2, ZNF174, ZIC2, VPS13D, UNC119, PSMC5, SYT1, SUMO3, NOTO, PLA2G6, PRDX1, QRICH2, DES, UTY, PDE6G, EYA2, HUS1, PSME3, MBD1, APOBEC3H, SRSF10, MSR1, EZH1, BTAF1, UBE2E1, PODXL, TAP1, SNX6, RAD21L1, CDKN2D, KRABD4, PAX4, NELL2, NLRC5, ZBTB33, NRP2, PHF2, TIMP2, RAD23A, ZSCAN12, NKX3-2, RAD1, TGFB1I1, MMACHC, SCAMP3, SREK1, PRM2, MLF2, STIL, SOX13, BTG2, OARD1, VIT, GADD45B, NTHL1, MAML3, RUVBL2, MASP1, HMG20A, CENPT, RAX, MCM8, XPC, PCMT1, TPO, PRRX2, HMGN2, SIRT6, NIF3L1, RBM39, UPF3B, FBXO6, SUPV3L1, REC8, SUMO2, RPA4, PCDH1, GEN1, ZSCAN2, POU3F2, TRAPPC2, CCAR2, DCP2, LMO4, ZBTB48, PUF60, UPF3A, HIRIP3, RECQL, SELENBP1, ISG15, PHTF2, KDM6B, MXI1, TFAP2C, SENP1, TCN2, ZFYVE28, MZF1, MTA2, ZHX2, PSAP, VHL, SMC6, TSFM, PCID2, OCLN, TFCP2, ZSCAN18, SPEN, ALYREF, LMX1B, NCBP1, NFXL1, ZMYND10, NR0B2, EPC1, SKP1, ZXDC, MID1, ESCO2, NFIC, ZNF141, RBM8A, MSMB, TMEM161A, SYTL2, TTYH2, ONECUT1, U2AF1L4, SUDS3, INTS3, ZNF492, FEN1, ASH2L, MED26, YBX2, SRSF7, MED7, LHX8, NRL, MED20, ZBTB7A, POU3F1, EXO1, FBH1, MCM9, POSTN, USF1, NEIL1, UBE2A, COPRS, REV3L, PRLHR, PRDM10, TDP2, SUPT16H, KDM1B, ALKBH3, RAD51AP1, MUTYH, RGN, ZGPAT, ADAMTS9, CENPW, MORC3, UBAP2L, SDC1, TENT2, SCRN1, USP7, CSAG2, WTAP, TENT4B, RECQL5, LPP, ZNF354A, SART3, SUGP2, PYM1, RBM23, CENPC, SON, PROP1, MEIS2, NHEJ1, MAD2L1, PLIN1, PES1, BAG6, HP1BP3, TBX15, TGIF1, RPAIN, TET2, EID1, CAVIN3, BLM, TERF2, RNF40, SF3B3, ERCC6L2, TFEB, JMJD1C, TIPE1, RNF8, PPIL3, TAF6, PATZ1, NFYC, RPA2, NXF2, TSPO, MNAT1, PSMA3, GMNN, PARP2, UBE4B, KMT2E, TAF9, MCM7, SIX1, PTMA, RRP8, SOX8, THBD, POU6F2, UHRF1, SPINK5, NOC2L, TXLNG, DPY30, XRN1, MORF4L2, SFR1, ZC3HAV1, SUN1, ABTB2, POU2F2, DYSF, SCAND1, MSX1, RIF1, SMARCA1, MTTP, MAGI1, MAD2L2, VSX1, MCRS1, RIOX1, NTNG1, ZCWPW1, PPM1D, PRMT6, THOC5, TADA3, OTOA, FANCF, SAR1B, PICK1, NSFL1C, ZFYVE9, TNPO3, GPR26, ZNF630, HRK, RBMY1D, SRSF5, SPHKAP, RORC, SETDB1, LTBP3, PHF8, NKAP, PLAGL1, NXNL2, MCOLN2, ZNF93, MSH2, NLRP7, LRRFIP1, FSTL1, ZNF335, TRA2B, TFEC, TBX10, NT5C2, ZNF256, UBC, ABRAXAS1, SP4, NFRKB, CHD1L, RIOX2, ZNF674, SAP30, PRF1, PRDM5, HJURP, UBTFL1, REG3A, MLX, NOSTRIN, SCAF8, LINGO1, KMT5B, RHOXF2, NUPR1, RNF24, UBTF, SNAP25, PRPF6, RAD51D, MATR3, ALKBH4, SGPL1, XAF1, TBX6, SEC14L1, MEF2B, NFIB, SRFBP1, ING3, POU5F1B, UPF1, SIN3B, POLG2, ZNF133, LYVE1, KIN, TDRD3, EEPD1, KDM4C, MKI67, RNF186, SETD1B, MFGE8, GTF3C4, EXOSC10, SALL1, S100A1, ZFY, ZNF85, SRSF8, NOS1AP, PTGS1, NKX1-2, LIG3, PTGR1, MEIS3, PSMB8, APEX2, APOBEC2, TSHZ2, SCARF1, P2RX7, CDY1, MSH3, PMS2, PHF10, OTX2, NAB2, MSI2, OSGIN1, RECK, JARID2, SMARCD1, PKNOX2, ING5, MYEOV, NR6A1, FAN1, BRIP1, CDY2A, RAVER1, SIN3A, SOD1, NFIL3, TRIML1, DFFB, TBX2, SERPINF1, SPDYA, ERCC4, TAF4B, TAB1, SRSF6, RAD9A, UNG, MYBL2, SSTR2, NCR3, TSC22D3, HAS2, SMURF2, SNX15, RBP5, SPINT1, TRIM27, SERF1A, DOK4, TRIOBP, UMPS, TAF4, TENT4A, UNCX, CHRAC1, NPM2, TBX19, ALKBH1, NSMCE2, NFKBIL1, PITX1, FANCM, TADA2A, TNIP2, UBP1, PDCD4, TAF8, ZNF473, NOBOX, RUVBL1, RRM2B, ZMYM2, DEFA3, MKX, RNF4, TPK1, SP8, TJP2, JMY, UBXN1, LRP1B, SOX30, UIMC1, OXTR, ALKBH8, TAP2, PCGF6, ZNF496, ZNF414, RNF135, NKX1-1, ZNF213, FANCG, PAPPA2, INIP, ANKRA2, MTF2, SNW1, UBAC1, NEDD4, PALLD, RHOXF1, FBP1, NFYB, FKBP3, KDM5B, LRRC3B, SRD5A1, POU3F4, PAX8, TMSB4X, ZRANB2, SEMA3B, CADM3, TIMP3, RFC2, RING1, TCEAL7, MSL1, ZNF157, DDX60, UBQLN4, BABAM1, ZFHX4, NR2C2, ZNF211, TFF2, TDP1, PSME4, RNF26, SF3A1, POU5F2, NELFA, POU1F1, TFDP1, TKTL1, UBASH3B, TIMD4, NUB1, SMG6, CAGE1, MEOX1, NBPF10, ZBTB38, PKM, SERBP1, PCSK6, HDAC10, CEBPG, SPINT2, KDM4D, LTBP1, NRXN2, XRCC2, SMAP1, PCBP2, SETD2, ASTE1, SATB1, PNISR, SETX, PGC, MAML1, NRXN1, TEX15, ALKBH5, SIAH1, ATMIN, NKX2-6, SOX17, GADD45G, ATRIP, SIRT3, SMC5, USP16, POU4F2, TXN2, LRR1, ESCO1, PRDX4

Column: cas0106-1137-sd10.xlsx-Sheet1-Table_S1_Nonsynonymous_nucleotide_substitutions_of_H1703; cas0106-1137-sd10.xlsx-result-Supplementary_Table_S2_Nonsynonymous_nucleotide_substitutions_in_H1703
Caption: Table S2. Nonsynonymous nucleotide substitutions in H1703
Genes (52): LRBA, TNKS, PDCD6IP, MBD3, HSPA4, MDH2, SAMM50, ATM, ATG7, CHUK, CREBBP, ARHGAP5, LATS2, UTRN, BRCA1, CHD6, UBE2E2, ARHGAP32, SPAG9, GTF3C4, VPS8, WHRN, ALKBH8, AQR, RALGPS1, NBPF12, CNTNAP3B, AKAP13, UBR5, ALS2, BIRC3, SMUG1, STIP1, GCN1, PRC1, EPRS1, TAF4B, USP9X, ZNF530, PCDH10, RNASEL, ROBO1, JADE1, NCOA6, EP300, NBPF10, CDH2, CPAP, ASPM, ARHGEF5, TMEM9B, PLCL2

Column: cas0106-1137-sd10.xlsx-table_tmp-AKAP13
Caption: Table S2. Nonsynonymous nucleotide substitutions in H1703
Genes (51): UBR5, PCDH10, SPAG9, CNTNAP3B, USP9X, TNKS, NBPF10, UBE2E2, JADE1, ALS2, GTF3C4, CHD6, ARHGAP32, EP300, CDH2, VPS8, CPAP, ASPM, TAF4B, MBD3, STIP1, LATS2, HSPA4, WHRN, MDH2, ATG7, PLCL2, EPRS1, ARHGAP5, AQR, CREBBP, SMUG1, ROBO1, GCN1, CHUK, BRCA1, UTRN, TMEM9B, BIRC3, NCOA6, RALGPS1, PDCD6IP, PRC1, RNASEL, ARHGEF5, ATM, SAMM50, LRBA, ZNF530, NBPF12, ALKBH8
